Paper: PMC8897022
Gene lists read by software from the paper's tables and supplementary files (Rummagene). Names were converted to human gene symbols, whatever the organism studied; row order is not kept.

Column: mmc2.xlsx-proteins-gene_name
Caption: Multimedia component 2
Genes (742): GPRC5A, DNAJC7, MYCN, ULK2, EPSTI1, SPG11, ALPL, C8A, RBM39, PTCD3, PRSS3, RPL23, CD101, RPS20, FAM114A2, GRK6, ATP5F1B, NSUN5, CPT2, ERLIN2, PEG3, GRHL3, ACTN4, CORO2B, TAB3, SWAP70, NEK1, RUFY3, EFHD2, CTIF, KRT79, ZBED11, SAMHD1, CCAR1, GTPBP1, SEPTIN9, TXLNB, THOP1, TUBB, AHCY, ZWILCH, AMFR, PRDX6, KRT6A, TRAP1, ASAP2, RUFY1, HSP90AB1, DDX18, RAB19, MTUS2, LMNB1, ORC6, PPM1G, MPP7, RNPEP, GIGYF1, RIPK1, SPART, PLG, EEF1G, CTTN, ACTC1, SEMA5A, OBSL1, AHCYL2, PRMT3, DHX15, METTL3, YKT6, CNP, LRTM3, CCDC70, NUCLEOLIN, MACF1, PPP2R5D, POLR2A, APPL2, TUBB4B, CCT3, MELK, EEFSEC, CLINT1, ADNP, MYO1F, ACTR1A, ZNF598, FARSB, WASF2, DDX59, RECQL, ODF2, IGF2BP3, H1-2, ACSL3, RPS23, MTDH, TTLL12, GFPT1, PPP2R1A, PLEKHA5, KRT2, CFAP45, RPL17, PRPF38B, GCLC, RPL15, HUWE1, LRRC40, ARAF, FMNL2, MCAM, PSME3, TWF2, SNX9, RBM14, EFHD1, SVIL, BRPF1, KIF24, RPL10, BHLHE22, MCM7, MAGEE1, VPS13D, ABCD3, PPP1CB, HSPA6, COASY, PDIA4, SCUBE1, DDX50, STAU1, TMEM79, WDSUB1, FLNA, TMC7, RPL11, KRT76, RPS11, KLC2, MRM1, VARS1, PCMT1, TBC1D15, PARP1, MTIF2, HNRNPM, ZNF185, SGPL1, RPL35, RPL7, CCDC158, MELTF, FXR1, DDX5, RPS2, MTMR2, STIP1, MYH10, CCDC88C, ACTR8, NEFL, DDX17, PRSS33, GGA2, GBE1, LPP, ABCE1, SPECC1L, PLS3, SRP72, RAP2C, ORC2, MATR3, CAPN2, SDK1, RPS27A, SPTBN2, LARP7, MCMBP, PCDH8, C4orf54, LUZP1, LRCH2, IFT74, IZUMO2, DBR1, B3GLCT, RPL34, KRT19, PLCH1, SYNCRIP, OTUD5, IGF2BP1, RHOT1, EIF2D, TASOR, MCM5, FARSA, RPL36AL, TUBB6, MKRN2, FMR1, ACO1, PABPC4, NXF1, KIF2C, ACTB, PTPN11, PUM3, DARS2, VTN, KTN1, FAM204A, CCT4, PLEKHD1, SLC25A13, ABCF1, BAZ2A, MYO5C, DHTKD1, ARRDC1, DNAH8, SFN, CFAP58, RPL24, LMNB2, WDFY3, NEDD1, HSPA1A, TUBA1A, SHKBP1, IQCJ, CA10, CREBBP, KRT1, ASPM, CTPS1, GORAB, ZSCAN2, VDAC2, HSF2BP, MYH3, ACTG1, CCDC61, PCBP1, MUC12, ZNF326, ARGLU1, COLGALT1, NUP85, ELP6, HNRNPR, CHST12, TPM3, KHDRBS3, FBXL18, CKAP4, ERMP1, MROH5, PMS1, DTD1, RPL27A, RBM17, GNL3, PREP, EZR, CD44, WASF1, DNM1L, IGSF8, GUF1, THRAP3, GOLGA6L7, DMD, PRKCI, CDK20, TTC29, GFPT2, STK10, PRKAA1, KHNYN, ARPC1A, BAG3, DCAF13, AVPR1A, TCP1, PALLD, CALD1, ZNF91, EI24, COLGALT2, INTS1, LRIT3, PLXND1, GTPBP4, PTPRC, PABPC3, TMOD3, UTP4, LIMD1, HNRNPU, LRRC47, PAPSS1, ADAMTS19, PLVAP, SNX2, RPS4X, ATAD3A, FUBP3, ZNF44, NPLOC4, NOP58, EML5, PICALM, GSN, RPS9, H4C1, MAST2, PRC1, MYADM, ABCB7, CFAP91, HHIPL1, XRCC6, ACTBL2, NSG1, WASHC4, KHSRP, HSPA5, B3GALT6, FUBP1, SLC1A5, PRMT5, NUB1, HSP90AA1, PRIM1, SRPRA, THNSL1, CCDC166, GRIP1, PTBP2, TICRR, LDHB, FERMT2, PABPC4L, LIMA1, LMNA, AP3D1, HMGCR, MTA2, EEF2, PLAA, TUFM, EIF4A1, ACTR2, DALRD3, PPP1R12A, FASTKD5, GSPT2, GPD2, MAGI3, HM13, RDX, LDHA, UNK, NF2, OTUB2, KRT12, TLN2, THBS4, PDE12, UTP3, NELFB, RPL18A, DBN1, PAPSS2, GIMAP7, ADD3, MSN, ANXA6, C16orf96, YTHDF2, HSPA8, SPTY2D1, SPG7, RPL8, ZNF462, PLCG2, WASF3, RPS6, GGA1, IGF2BP2, CDKN2AIP, NHLRC2, SREBF1, CPSF1, RPL3, PLS1, TULP4, PIWIL3, GSR, EIF2AK2, HVCN1, USP39, CPSF6, IFT80, OGDHL, GALNT7, HNRNPL, HNRNPUL1, KRT14, ATAD3B, PKP2, KIF15, SACK1D, MAP3K13, FAM78B, GABRG3, UACA, FBXO5, TRAFD1, KRT15, FAM76B, ANXA13, VIM, AIFM1, EIF4B, IFT20, TAF15, CPA5, MYL6, RNASEH2B, ZYX, CLPB, ACBD3, CARS1, LRRC31, U2SURP, ENAH, RPL6, KRT6B, ATP5F1A, MCM3, PGAM5, KRT8, DAO, KIF3C, PTBP1, CEP162, HSPA9, HSDL1, S100A8, HOMER1, TTR, ALDH5A1, RSL1D1, KRT4, DPYSL3, SLC25A6, PDLIM5, MIF, CFAP61, WWP1, SPOUT1, CBLN4, EXOC7, DIS3L, SNX1, SERBP1, LMF2, GALNT16, ASNSD1, PSIP1, TIGD6, RARS1, RPS16, KIF11, RYR3, CFL1, DCD, RFFL, TRMT1, CGNL1, CAPZB, TUSC3, UBA1, YTHDF3, TBC1D1, KRT9, CHRAC1, RAF1, DDX41, LTN1, PXN, ECD, PABPC1, TRAF7, SNX18, SUPV3L1, SRSF4, SDHA, ATP11B, MYH11, SLC25A3, BAZ1B, CYLC1, IRF2BP2, MYO1D, PGAM4, CAPZA2, ATP6V1A, EPG5, ITPR2, KRT17, CCDC195, SNW1, DDX60, DIRAS2, DPYSL2, KRT10, RPS8, RSRC2, CRBN, TWF1, ARHGAP11A, SURF4, OGN, RPS3, ASPSCR1, HPS4, CSTF2T, TMEM67, DNAJC21, TSBP1, ESR1, TP63, ADSS1, LAMB1, DCP1B, PCGF5, DRC2, GOLGA2, RPL38, TMEM33, DLAT, CHUK, RPS5, FBXO46, RPL4, EIF3D, UTS2, GPSM1, PSD4, ALB, GAS2L3, NUMB, RCC2, CPXM1, CORO1C, MSH2, CTPS2, HNRNPK, ACTN2, TCIRG1, MOB1A, SRP68, RALBP1, CTNND1, QPRT, PAWR, LMTK2, MAP4K4, TERT, RPL19, PES1, TUBB2B, ABCF2, TSPAN10, ADGB, ASCC3, TUBB3, CROCC, OR13H1, PRDX1, GK5, NADSYN1, ARAP3, TARDBP, NOP56, KCNK7, CNTNAP4, RACGAP1, C8G, MTMR1, DNTTIP2, GAPDH, TRIM32, ZFP28, AGPS, TECR, IGF1R, SLC25A5, GNPAT, DYRK1B, CFAP46, PABPC1L, ACTR3, GMPS, LOC102724594, SF1, LYZ, MOXD1, OPA1, TUBA4B, SLC25A12, SLC16A1, NPIPA8, MRE11, MYH14, PABPC1L2A, HCLS1, HACD3, MIEF2, SLC25A4, CXCR4, HSPA1L, YWHAQ, LTF, TRMT5, MNMIP1, OR5AC2, ABLIM1, KRT81, ACADVL, RPS3A, ENGASE, RFTN1, ZNF638, MPRIP, ISCU, WDR77, MYH9, FLNB, SRRM2, SEC61A2, EWSR1, BPI, WDR26, ECPAS, PKM, MMP15, GNAL, WDR17, CCNK, SMARCD3, GALNT12, CENPH, SLC25A10, SCYL1, IDH1, TRIM25, MAGED2, SEMA5B, EDRF1, GSPT1, PIAS1, YTHDF1, INO80, RNGTT, PRKG2, TIPE3, RBM25, RPL13, DEF8, KARS1, FNBP1, RHOT2, OSBPL8, LIX1, CDK17, NFKB1, EMD, ESRP2, USP17L24, WDR1, ANGPTL8, CEP295, CATSPERB, ZC3H14, GATAD2B, KRT13, SFPQ, MROH9, HMGN3, CENPE, DDX3X, SUCLG2, CCDC9, FGF2, KIF26A, RPS14, TRANK1, PPP1R18, ZNF425, DCAF8, TXLNA, MAP3K7, SPTBN1, PYGL, GATAD2A, HADHA, CINP, RPN1, ZNF512, RIOX1, KRT5, AMPD2, RPS25, HNRNPF, AKAP9, C16orf46, NPM1, POLR2B, HP1BP3, PRKN, RASSF5, ANKRD26, DNAH5, UTP20, TPM4, NEXN, NARS1, TRIOBP, POLA2, KANK2, MEX3A, PAK4, H1-4, ATAD3C, MTMR6
